Paper: PMC11362567
Source: Rummagene, which extracts columns of genes from supplementary tables. Genes are given as human symbols even where the study used another organism, and not in the table's order.

Column: 41467_2024_51207_MOESM8_ESM.xlsx-Suppl_Fig_7_new-Scheme_of_the_co-cultures_with_total_B_cells
Genes (7): IL17A, IFNG, IL10, IL4, IL2, IL6, TNF
